Paper: PMC5756629
Source: Rummagene, which extracts columns of genes from supplementary tables. Genes are given as human symbols even where the study used another organism, and not in the table's order.

Column: v1.xml-Table_1-Gene
Genes (5): DTL, MLST8, MOB3B, RHOB, TMEM201

Column: v1.xml-Table_2-Gene
Genes (5): MLST8, MOB3B, RCC2, RHOB, TRMT44

Column: v1.xml-Table_3-Gene
Genes (7): CD244, CHD6, FLG2, GABRG1, GTF3C1, SERPINB5, SRP72

Column: v1.xml-Table_4-Gene
Genes (5): AKAP3, MLST8, MSH2, RASGRF2, RHOB

Column: v1.xml-Table_5-Gene
Genes (6): DLL4, DTL, FLG2, SERPINB5, SRP72, ZNF599
